Gene lists read by software from the paper's tables and supplementary files (Rummagene). Names were converted to human gene symbols, whatever the organism studied; row order is not kept.

Genes (7): PTEN MYC ERBB2 RB1 PIK3CA LRP1B TP53
Column: mmc3.xlsx-Supplementary_Table_2-Supplementary_Table_2_The_enrichment_of_other_gene_variations_in_BRAF_V600E_and_non-V600E_patients
Caption: Supplemental Table 1-7

Genes (21): BRAF JAK2 NOTCH1 PIK3CA TP53 SMARCA4 GSTP1 HRAS MYC NRAS KRAS KEAP1 ADGRB3 MSH6 CREBBP RAD50 MED12 EGFR RB1 ALK POLD1
Column: mmc3.xlsx-Supplementary_Table_7-Unnamed_1
Caption: Supplemental Table 1-7

Paper: PMC9250018
